Paper: PMC10957532
Source: Rummagene, which extracts columns of genes from supplementary tables. Genes are given as human symbols even where the study used another organism, and not in the table's order.

Column: fimmu-15-1365484.nxml-Table_1-PDE_subfamily
Genes (5): PDE3B PDE8A PDE7A PDE2A PDE1B
